Paper: PMC13601382
Source: Rummagene, which extracts columns of genes from supplementary tables. Genes are given as human symbols even where the study used another organism, and not in the table's order.

Column: 11357_2025_2043_MOESM1_ESM.xlsx-Supplementary_Table_3-Unnamed_3
Genes (5): SMARCA2, ASIC2, IRAK2, TBX18, NACAD
